Source: Rummagene, which extracts columns of genes from supplementary tables. Genes are given as human symbols even where the study used another organism, and not in the table's order.

Genes (16): AKT3, ATM, CTNNB1, ERBB2, ERBB3, ERBB4, IKZF1, KIT, LAMA2, MAP2K4, MAP3K1, PIK3CA, RB1, SLCO1B1, SMAD4, TP53
Column: pone.0239966.s014.docx-0-Gene; pone.0239966.s015.docx-0-Gene
Caption: mutations unique to individual tumors were selected from SNVs (including synonymous mutations) and INDELs (**S3 Table**)  Tumor-unique mutations present in 10 cases.(DOCX)  Click here for additional data file

Paper: PMC7540850
